Paper: PMC3467283
Gene lists read by software from the paper's tables and supplementary files (Rummagene). Names were converted to human gene symbols, whatever the organism studied; row order is not kept.

Column: pone.0044887.s004.xls-Foglio1-Coding_sequences_within_the_CNV
Caption: occur. A general outline of the array-CGH findings with phenotypic description is provided in **Table S3**  A general outline of the array-CGH findings with phenotypic description of patients and controls. (XLS)  Click here for additional data file
Genes (16): AFF2, ANOS1, ASMT, CSF2RA, DHRSX, DMD, FAAH2, MAGEA8, MAGEC3, MAGT1, PRRG1, SAGE1, SLC25A43, SSX3, VAMP7, ZNF630
